Paper: PMC11466191
Gene lists read by software from the paper's tables and supplementary files (Rummagene). Names were converted to human gene symbols, whatever the organism studied; row order is not kept.

Column: jciinsight-9-178719-s064.xlsx-Fig1c-gene
Genes (20): CAPZA2 EIF4G2 HBB KIF2A KPNA4 LSM12 MBNL1 MKRN1 MT-CO1 MT-ND4 MT-ND5 NDUFS4 NPTN PABPC1 PPBP RTN3 SEPTIN7 SNX5 STMP1 TLK1

Column: jciinsight-9-178719-s064.xlsx-Fig2d-gene
Genes (38): ACTB ALAS2 B2M CA2 CD163 CD74 CLU DDX5 EEF1A1 F13A1 FLNA FTH1 FTL GP1BB HBA1 HBA2 HBB HBM ITGA2B LYZ MYH9 PF4 PPBP RGS10 RGS18 RPL21 RPL27 RPL3 RPL7 RPS18 RPS19 RPS2 RPS7 S100A8 S100A9 TAGLN2 TLN1 TMSB4X
